Source: Rummagene, which extracts columns of genes from supplementary tables. Genes are given as human symbols even where the study used another organism, and not in the table's order.

Genes (1400): AAMP AAR2 ABCA13 ABCA2 ABCC5 ABCD2 ABI3BP ABL1 ABL2 ABRAXAS1 ABT1 ABTB2 ACOT7 ACOXL ACSF2 ACSL1 ACTA2 ACTG1 ACTN4 ACTR1A ACTRT2 ACVR1B ADA2 ADAM8 ADAMTS1 ADARB1 ADAT3 ADCY2 ADGRA1 ADGRD1 ADGRG7 ADGRL3 ADPRH AFF3 AGAP3 AGBL5 AGPAT3 AGRN AGXT AHCY AHI1 AHNAK2 AKAP12 AKT1 AKT2 AKT3 ALDH3A2 ALDH8A1 ALDOA ALG1 ALK ALS2 AMPD2 ANAPC5 ANGPTL5 ANKMY2 ANKRD27 ANKRD44 ANKRD49 ANO2 ANTKMT ANTXR1 AOPEP AP3D1 AP3S1 APC AR ARAF ARFGEF2 ARHGAP26 ARHGAP39 ARHGAP45 ARHGDIG ARHGEF1 ARHGEF17 ARHGEF26 ARHGEF37 ARID1A ARID1B ARID2 ARL17A ARRB1 ARRDC4 ART1 ASAH1 ASAP1 ASIC2 ASMT ASXL1 ATAD1 ATAD3B ATCAY ATG10 ATG2B ATG4B ATM ATP10A ATP13A5 ATP2A3 ATP4B ATP8A2 ATP9A ATR ATXN2L AURKA AURKB AURKC AXIN1 AXIN2 B2M B3GNT2 B3GNT8 B4GALNT2 B4GALT7 BAIAP2L1 BCAM BCAR3 BCKDHA BCL2 BCL2L14 BCL6 BCL9L BCOR BCORL1 BCR BECN2 BEST4 BFSP2 BHLHE22 BHMT BICC1 BIN3 BIRC2 BIRC3 BIRC7 BLM BMPR1A BNC2 BNIP2 BNIPL BORCS8-MEF2B BRAF BRAT1 BRCA1 BRCA2 BRIP1 BRSK2 BTBD19 BTBD2 BTK BYSL C10orf90 C11orf65 C12orf42 C12orf43 C12orf71 C14orf39 C16orf86 C1D C1QTNF12 C2CD2 C4orf46 C4orf50 C8orf34 C9orf72 CA5B CABYR CACNA1B CACNA1C CACNA1H CACNA2D4 CADM1 CADPS2 CALM3 CALR CAMK2B CAMKMT CAMTA1 CANX CAPN15 CAPZB CARD11 CARD19 CASR CATSPER1 CATSPERG CAVIN2 CBL CBLB CBLC CBS CBX2 CBY1 CBY3 CCDC149 CCDC154 CCDC38 CCDC60 CCDC78 CCDC88C CCDC92 CCND1 CCND3 CCNE1 CD151 CD274 CD300LF CD79A CD79B CD8B CDC27 CDC42BPB CDC42EP4 CDC73 CDCA7 CDH1 CDH23 CDH3 CDK12 CDK4 CDK6 CDKN2A CDKN2C CEACAM1 CEBPA CELSR1 CEP126 CERS4 CFAP20DC CFAP43 CFAP46 CFAP74 CFAP77 CGGBP1 CHAD CHCHD6 CHEK1 CHEK2 CHID1 CHLSN CHPF2 CHRDL2 CHRNA4 CIB4 CIC CLCN2 CLCN4 CLCNKB CLDN10 CLMB CLPTM1 CLSTN2 CMTM5 CNGB1 CNKSR1 CNP CNTNAP2 CNTNAP5 COBL COG7 COL16A1 COL23A1 COL26A1 COL4A1 COL4A2 COL5A1 COLGALT2 COQ8A COX6B1 CPA4 CPAMD8 CPED1 CPQ CRAMP1 CREB5 CREBBP CRIP1 CRLF1 CRLF2 CRLF3 CRMP1 CRTAC1 CRYBG3 CSDE1 CSF1R CSF3R CSMD3 CSNK1G2 CSTF1 CTBP2 CTCF CTDP1 CTIF CTNNA1 CTNNA2 CTNNB1 CUL9 CUX1 CXCR4 CYBC1 CYLD CYSTM1 DAOA DAPK1 DAXX DAZL DBNL DCBLD2 DCLK2 DDC DDHD2 DDIT3 DDR2 DDX1 DDX55 DENND2A DERL3 DGAT1 DGKB DGKG DGKH DHRS3 DHX35 DICER1 DIS3L2 DLC1 DLG1 DLG3 DLGAP1 DLGAP4 DMAC2 DMD DMGDH DMXL1 DNAAF19 DNAAF5 DNAH10 DNAH2 DNAH6 DNAI1 DNAJA3 DNAJB2 DNAJB6 DNAJC22 DNAJC5 DNAJC6 DNAL1 DNER DNM2 DNMT3A DNTTIP1 DOCK4 DOT1L DPYD DPYSL4 DRD2 DTL DTNA DTNB DTYMK DYM DYNC2I1 DYSF E2F1 EED EEF1D EEFSEC EFCAB3 EFTUD2 EGFR EGLN1 EIF2B5 EIF5 ELAVL2 EMC3 EMID1 EMILIN1 EML1 ENKD1 ENPP6 EP300 EPAS1 EPB41L4B EPHA3 EPHA5 EPHA8 EPHB1 EPHB6 EPHX1 ERBB2 ERBB3 ERBB4 ERF ERG ERGIC1 ERP44 ESR1 ESYT2 ETFDH ETFRF1 ETV6 EVPL EXO1 EXOC4 EXOC6 EYA1 EYA2 EZH2 FAHD2A FAM107A FAM120B FAM174B FAM186A FAM187A FAM20C FAM219A FAM227A FAM241B FAM3D FAM76A FAM81A FANCA FANCD2 FANCD2OS FANCE FANCF FANCG FARP1 FAS FBLN1 FBXL19 FBXL7 FBXO11 FBXW7 FCHSD1 FER1L6 FEV FGD1 FGF14 FGF4 FGF6 FGFR1 FGFR2 FGFR3 FGFR4 FGGY FH FIBCD1 FIGLA FIP1L1 FLCN FLT3 FLT4 FMC1-LUC7L2 FOXE1 FRMD4A FRS2 FUBP1 FUBP3 FUT7 FUT8 FZR1 GABRE GAL3ST2 GALNT12 GALNT18 GALNT9 GAS2 GATA2 GATA3 GATA5 GDPD1 GDPD5 GEN1 GGT7 GIT1 GLI2 GLI3 GM2A GNA11 GNA15 GNAQ GNAS GNG2 GOLGA3 GON4L GOPC GOSR1 GPATCH4 GPBAR1 GPC1 GPC5 GPHN GPT2 GRB10 GREB1 GREM1 GRID1 GRIK2 GRIN2A GRK6 GRM7 GRM8 GRTP1 GSDMD GSK3A GSTP1 GTF3C1 GUCY1B1 H1-5 H2AC4 H2AC7 H2BC12L H3-3A H3-4 H3C11 H3C2 H3C4 H4C13 H4C2 HACE1 HAO2 HDAC3 HDAC4 HDLBP HELLS HGF HIVEP3 HK1 HLA-DPA1 HLA-DPB1 HMG20B HMGXB3 HNF1A HNF1B HNRNPH1 HOOK3 HOXB13 HOXC6 HOXC9 HPCAL1 HPDL HRH3 HSD11B1L HSDL2 HSF1 HSF2BP HSP90AA1 HSP90B1 HSPA4L HSPG2 HSPH1 HTR7 HYOU1 ID3 IDH1 IDH2 IFI27L1 IFI30 IFNAR1 IFT140 IFT43 IGF1R IGFLR1 IKZF1 IKZF3 IL25 IL31RA IL7 IL7R IMPA2 ING5 INHBA INPP4A INPP5D INPP5F INSIG2 INSR INTS4 IQCE IQGAP2 IQSEC3 IRF2 IRF4 IRS1 ISM1 ISY1-RAB43 ITGA5 ITGB4 ITK JAK1 JAK2 JAK3 JAKMIP3 JRK JUP KANK2 KANSL1 KAT6A KATNIP KCNAB1 KCNB2 KCNC4 KCNH2 KCNJ12 KCNK12 KCNK18 KCNQ1 KCNQ2 KCNT1 KCTD7 KDM2B KDM5B KDM5C KDM6A KDR KEAP1 KHDC4 KHK KIAA1671 KIF13B KIF1A KIF26B KIF5B KIT KLC1 KLF13 KLF15 KLHL22 KLHL3 KLLN KLRG2 KMT2A KMT2B KMT2C KMT2D KRAS KRT75 KRT77 KRTAP10-2 KRTAP5-8 KSR2 KXD1 LAMC3 LAMP1 LANCL2 LAPTM4B LARS2 LCNL1 LCT LDLRAD3 LETM1 LGALS9 LHFPL3 LHFPL5 LIG1 LIMD2 LIME1 LIMK2 LONP1 LOXHD1 LRBA LRFN4 LRP1B LRP5 LRP6 LRRC4C LRRC8C LRRFIP2 LSAMP LSM14B LSM4 LST1 LTBP4 LTO1 LUC7L2 LY6D LY96 LYNX1 LYPLA1 LYST MACROD2 MAD1L1 MAFA MALL MANBA MAP1S MAP2K1 MAP2K2 MAP2K4 MAP3K1 MAP3K14 MAP4K2 MAPK1 MAPK15 MAPK8IP3 MAPKBP1 MARF1 MARVELD2 MATK MB MB21D2 MBD6 MBOAT7 MCF2L MCHR1 MCL1 MCM4 MCRIP1 MDH1B MDH2 MDM2 MDM4 MED12 MED13L MEF2B MEN1 MET METRN METTL23 MFSD11 MGLL MGMT MICAL3 MICU1 MIEN1 MITF MLH1 MMP11 MMP25 MOB2 MOK MORF4L1 MPL MPV17L2 MRE11 MROH8 MRPL17 MRPL23 MRPS18C MRPS22 MSH2 MSH6 MSI2 MT-ATP6 MT-ATP8 MT-CO1 MT-CO2 MT-CO3 MT-CYB MT-ND1 MT-ND2 MT-ND3 MT-ND4 MT-ND4L MT-ND5 MT-ND6 MTCL2 MTDH MTERF1 MTHFSD MTOR MTUS2 MUC2 MUC5B MUCL3 MUTYH MVP MXRA7 MYBL2 MYCL MYH14 MYH15 MYH6 MYO15A MYO1G MYO3B MYO5B MYO5C MYO7A MYO9B MYOM2 MYORG MYRFL MYRIP MYT1L N4BP2L1 NAA30 NADSYN1 NALF2 NAV1 NAV2 NBPF1 NCALD NCAPG2 NCF2 NCKAP5 NCOA2 NCR3 NDE1 NDUFA10 NEBL NECAB2 NECAP2 NECTIN1 NEDD9 NEK6 NEO1 NF1 NF2 NFASC NFE2L2 NFIB NFKBIA NHERF2 NIBAN2 NKAIN3 NKAIN4 NKX2-1 NKX2-4 NKX2-5 NLGN3 NLRC5 NMNAT3 NOC4L NOD1 NOTCH1 NOTCH2 NOTCH3 NOTUM NOXO1 NPM1 NPRL3 NQO2 NR4A2 NRAS NRF1 NRG3 NRXN3 NSD1 NSD2 NSG2 NSMCE2 NTF3 NTM NTRK1 NTRK2 NTRK3 NTSR1 NUDT3 NUP133 OCA2 OCLN ODAD4 OPCML OPRM1 OR5AU1 OR6C76 OSMR OST4 OTOF OTUD7A OXSR1 P2RX2 P2RX7 PA2G4 PADI1 PAGR1 PAK3 PALB2 PALM PALM2AKAP2 PARD3 PARD6A PARD6G PARP1 PARP12 PARVB PAX2 PAX5 PBRM1 PC PCDH11X PCDH15 PCNT PCNX2 PCSK5 PDE4C PDE4D PDE7A PDE9A PDGFRA PDGFRB PDIA2 PDPK1 PDX1 PDXK PDZD2 PDZD7 PEMT PEPD PERM1 PGAM2 PHACTR3 PHF6 PHKG2 PIK3C2G PIK3CA PIK3R1 PIK3R2 PIM1 PIP4K2B PIP4K2C PKD1 PKNOX2 PKP1 PKP3 PLAAT1 PLAAT4 PLCXD2 PLEKHA6 PLEKHB2 PLEKHN1 PLXDC1 PLXNA1 PLXNA4 PMS1 PMS2 PNPLA3 POLA2 POLD1 POLE POLR1A POLR2E POLR2F POLR2L POLR3F POLR3K POU2AF2 POU4F3 PPARGC1A PPDPF PPID PPM1D PPP1R27 PPP1R9A PPP2R1A PPP2R2C PRAC2 PRB2 PRDM1 PRDM12 PRDM16 PREX1 PRICKLE1 PRKAG2 PRKAR1A PRKAR1B PRKCA PRKCE PRKCI PRKDC PRKN PRPSAP1 PRR7 PRRT2 PRRX2 PRSS1 PRSS21 PRSS3 PRSS36 PRUNE1 PSCA PSMA7 PSME4 PTCH1 PTEN PTGDS PTGIS PTGR2 PTK6 PTOV1 PTPN11 PTPN9 PTPRF PTPRK PTPRN2 PTPRS PTPRT PTX4 PVALEF PWP1 PXDC1 PXDNL PXMP2 PZP QRICH2 RAB37 RAB3A RAB43 RABGAP1L RAC1 RAD17 RAD18 RAD21 RAD23A RAD50 RAD51 RAF1 RALGDS RAMACL RASA3 RASGEF1A RASSF2 RAVER2 RB1 RBBP9 RBFOX2 RBFOX3 RBL1 RBM24 RBM27 RBM47 RBMS1 RBP3 REEP5 REEP6 REG4 RELL2 RERE RERGL RET RFC1 RGS17 RGS22 RHBDD2 RHBDF1 RHEB RHOA RIBC1 RIBC2 RIN2 RIN3 RIT1 RMI2 RND2 RNF111 RNF150 RNF152 RNF216 RNF43 RNFT2 ROR2 ROS1 RP1 RPL36 RPL39L RPS10-NUDT3 RPS3 RPS6KA2 RRP1 RTP1 RUNX1 RXRA RXRG RYR1 RYR3 SACS SAMD12 SARDH SARM1 SBK1 SBNO2 SCAMP4 SCAP SCN4A SCN8A SCNN1B SDAD1 SDC1 SDC2 SDHB SDK1 SDK2 SEMA4D SEMA5B SENP7 SERHL2 SERINC2 SERPINB6 SETBP1 SETD2 SF3B1 SGCD SGSM1 SGSM2 SH2B2 SH2B3 SH2D2A SH2D4B SH2D6 SH3BP4 SH3RF3 SHC3 SHCBP1 SHMT1 SHROOM2 SIGLEC7 SIN3A SIX1 SIX6 SKI SLAIN2 SLC12A7 SLC12A8 SLC13A1 SLC13A2 SLC16A7 SLC20A2 SLC22A14 SLC22A3 SLC23A2 SLC24A4 SLC25A26 SLC25A30 SLC2A4RG SLC30A6 SLC35F5 SLC38A1 SLC38A10 SLC3A1 SLC41A3 SLC45A4 SLC4A10 SLC7A7 SLC8A2 SLC9A1 SLCO4A1 SLIT3 SMAD2 SMAD4 SMAP2 SMARCA4 SMARCA5 SMARCB1 SMARCC1 SMARCD3 SMC1A SMC1B SMC3 SMC6 SMCR8 SMG7 SMIM7 SMO SNAPC5 SNRNP25 SNRNP40 SNRPF SNTA1 SNX8 SOCS1 SOCS5 SORCS1 SORCS2 SORCS3 SOWAHC SOX1 SOX10 SOX17 SOX2 SOX8 SOX9 SP1 SPATA32 SPATS2L SPIB SPMIP6 SPMIP7 SPON2 SPOP SPPL3 SPRING1 SPRN SPSB2 SPTAN1 SRC SRPK1 SRPK2 SRSF2 STAG1 STAG2 STAM2 STAT3 STEAP1B STK11 STRADA STRN4 STT3A STUM STXBP6 SUFU SUMO3 SUN1 SUN5 SUPT4H1 SUSD4 SUZ12 SYCP1 SYN1 SYNDIG1 SYNGR3 SYNPO2 TAL1 TANGO6 TAPBP TAPBPL TASP1 TBC1D16 TBC1D22A TBC1D2B TBC1D32 TBL3 TBX4 TCF3 TCP11 TEDC1 TEN1 TENT4A TENT4B TENT5A TENT5C TERT TESK2 TET2 TFCP2L1 TFDP2 TGFBR2 THBS2 THSD4 TIAM2 TIE1 TIGD5 TIMD4 TIMM8A TIMP2 TLE4 TMED1 TMEM108 TMEM132B TMEM132D TMEM178A TMEM178B TMEM204 TMEM250 TMEM270 TMEM38A TMEM45A TMPRSS4 TMTC1 TNFAIP3 TNRC18 TNS1 TOE1 TP53 TP53TG3C TP73 TPD52L3 TPI1 TPTE TRA2A TRAF3 TRAPPC9 TRIM59 TRPC6 TRPM1 TRPM3 TRPS1 TSC1 TSC2 TSEN34 TSGA10 TSHR TSHZ2 TSNARE1 TSPAN31 TSPAN4 TSPEAR TTC7B TTLL10 TTLL5 TUBA4A TUBA4B TUNAR TXNDC8 U2AF1 U2AF1L4 U2AF2 UBA52 UBAP2 UBE2C UBE2QL1 UBE3B UBTD2 UBXN2A UBXN2B UBXN6 ULK4 UMODL1 UNC13C UNC5A UNC79 UNC93B1 UPP2 UQCC4 UQCC5 UROS USE1 USF3 USH2A USP20 USP44 USP5 UTP23 VAMP1 VASH1 VAT1 VAV2 VCP VHL VIPR2 VMA12 VPS13B VPS50 VSIG8 VSNL1 VTN VWA3B VWA5B2 VWA8 VWDE WDFY4 WDPCP WDR25 WDR4 WHRN WSCD1 XPO1 XPO6 XPR1 XRCC3 XRN1 YPEL3 YWHAQ ZBTB16 ZBTB17 ZBTB20 ZBTB22 ZBTB46 ZC3H3 ZC3HAV1 ZCCHC14 ZDHHC11 ZDHHC15 ZFHX4 ZFPM1 ZFYVE21 ZGPAT ZHX3 ZIC5 ZMAT4 ZMIZ1 ZNF217 ZNF233 ZNF235 ZNF276 ZNF41 ZNF423 ZNF470 ZNF496 ZNF516 ZNF566 ZNF598 ZNF618 ZNF652 ZNF669 ZNF682 ZNF705A ZNF705G ZNF775 ZNF80 ZNF831 ZNF875 ZNF91 ZNHIT6 ZP1 ZPBP ZPBP2 ZRSR2 ZSWIM9
Column: 41598_2025_96204_MOESM2_ESM.xlsx-LR11-ANN_GENE

Genes (346): ABCC5 ABI3BP ABL1 ABRAXAS1 ACTA2 ACTR1A ACVR1B ADA2 AIMP2 AKT1 AKT2 AKT3 ALK ANKRD49 APC AR ARAF ARHGDIG ARID1B ARID2 ASAH1 ASXL1 ATG4B ATM ATR AURKA AURKB AURKC AXIN1 AXIN2 BCL2 BCL6 BCOR BCORL1 BCR BIRC3 BLM BNIPL BORCS8-MEF2B BRAF BRCA1 BRCA2 BRIP1 BRSK2 BTK C11orf65 C12orf43 C16orf86 CARD11 CBL CBLB CBLC CCND1 CCNE1 CCNL1 CD274 CD79B CDC73 CDH1 CDK12 CDKN2A CHEK1 CHEK2 CIC CREBBP CRLF2 CSDE1 CSF1R CTCF CTNNB1 CUX1 CYLD DDR2 DICER1 DNAH6 DNAJB2 DNAJC6 DNM2 DNMT3A DOT1L DRC12 DTYMK EED EGFR EGLN1 ENKD1 EP300 EPAS1 EPHA5 EPM2AIP1 EPN1 ERBB2 ERBB3 ERBB4 ERG ESR1 ETFRF1 ETV6 EVI2A EXO1 EZH2 FANCA FANCC FANCD2 FANCD2OS FANCE FANCF FANCG FAS FBXO11 FBXW7 FGF4 FGF6 FGFR1 FGFR2 FGFR3 FGFR4 FH FLCN FLT3 FLT4 FRS2 FUBP1 GALNT12 GATA2 GATA3 GEN1 GNA11 GNAQ GNAS GRIN2A H1-5 H2AC4 H2AC7 H3-3A H3-4 H3C11 H3C2 H3C4 H4C13 H4C2 HGF HMGXB3 HNF1A HOXB13 HPDL HRAS HSP90AA1 HSPA4L IDH1 IDH2 IFI30 IGF1R IGFLR1 IGL IKZF1 IKZF3 IL5 IL7R IRF4 JAK2 JAK3 KAT6A KDM5C KDM6A KDR KEAP1 KHDC4 KIT KLC1 KLLN KMT2A KMT2B KMT2C KRAS LGALS9 LGALS9C LIMD2 LRP1B LRRC56 LTBP4 MAP2K1 MAP2K2 MAP2K4 MAP3K1 MAP3K14 MAP4K2 MCL1 MCRIP1 MDM2 MDM4 MED12 MEF2B MEN1 MET METTL23 MFSD11 MIEN1 MITF MLH1 MRE11 MSH2 MSH6 MTCL2 MTOR MUTYH MXRA7 MYCL MYCN NEXN NF1 NF2 NFE2L2 NFKBIA NKX2-2 NOTCH1 NOTCH3 NPM1 NRAS NSD1 NSD2 NTRK1 NTRK2 NTRK3 OSMR P2RX2 PAFAH1B3 PALB2 PARD6A PAX5 PBRM1 PDE9A PDGFRA PDGFRB PDIA2 PHKG2 PIK3CA PIK3R1 PIK3R2 PIM1 PKD1 PLEKHJ1 PMS2 POLD1 POLE PPP1R27 PPP2R1A PRAC2 PRDM1 PRDM16 PRKAR1A PRKDC PRSS1 PRSS21 PRUNE1 PTCH1 PTEN PTPN9 PTPRN2 PXMP2 RAC1 RAD21 RAD50 RAD51 RAF1 RASGEF1A RB1 REEP5 REEP6 RET RHEB RHOA RIT1 RNF43 ROS1 RPL10A RUNX1 SDHB SETBP1 SETD2 SF3B1 SH2B2 SH2D2A SLC13A2 SMAD4 SMARCA4 SMARCB1 SMC1A SMC3 SMO SNAPC5 SOCS5 SOX8 SOX9 SPATA32 SPIB SPOP SPRTN SRC SRP19 SRSF2 STAG2 STAT3 STAT5A STK11 STRADA STT3A SUFU SUZ12 SYN1 TAL1 TCF3 TENT5C TERT TGFBR2 TIMM8A TMED1 TMEM108 TNFAIP3 TNFRSF14 TP53 TRB TSC1 TSC2 TSGA10 TSHR TSNARE1 TUBA4B U2AF1 U2AF1L4 U2AF2 UBXN2B VCP VHL XPO1 XRCC3 XRN1 ZAR1L ZBTB32 ZFYVE21 ZNF217 ZNF276 ZNF496 ZNF598 ZPBP2 ZRSR2
Column: 41598_2025_96204_MOESM2_ESM.xlsx-MR1-ANN_GENE

Genes (342): ABCC5 ABI3BP ABL1 ABRAXAS1 ACTA2 ACTR1A ACVR1B ADA2 AKT1 AKT2 AKT3 ALK ANKRD49 APC AR ARAF ARID1B ARID2 ASAH1 ASXL1 ATG4B ATM ATR ATRX AURKA AURKB AURKC AXIN1 AXIN2 BCL6 BCOR BCORL1 BCR BIRC3 BLM BNIPL BORCS8-MEF2B BRAF BRCA1 BRCA2 BRIP1 BRSK2 BTK BYSL C11orf65 C12orf43 C16orf86 CARD11 CBL CBLB CCND3 CCNE1 CCNL1 CD79B CDC73 CDH1 CDK12 CDK4 CDK6 CDKN2A CEBPA CHEK1 CHEK2 CIC CREBBP CRLF2 CSF1R CSF3R CTCF CTNNA1 CTNNB1 CUX1 CXCR4 CYLD DAXX DDR2 DICER1 DNAH6 DNAJB2 DNAJC6 DNM2 DNMT3A DOT1L DTYMK EED EGFR EGLN1 ENKD1 EP300 EPAS1 EPHA3 EPHA5 EPN1 ERBB2 ERBB3 ERBB4 ERG ESR1 ETFRF1 ETV6 EVI2A EXO1 EZH2 FANCA FANCC FANCD2 FANCD2OS FANCE FANCF FANCG FAS FBXO11 FBXW7 FGF4 FGF6 FGFR1 FGFR2 FGFR3 FGFR4 FH FLCN FLT3 FLT4 FRS2 FUBP1 GALNT12 GATA2 GATA3 GEN1 GNA11 GNAQ GNAS GREM1 GRIN2A H1-5 H2AC4 H2AC7 H3-3A H3-4 H3C11 H3C2 H3C4 H4C13 H4C2 HGF HMGXB3 HNF1A HOXB13 HPDL HSP90AA1 HSPA4L ID3 IDH1 IFI30 IGF1R IGFLR1 IGL IKZF3 IL5 IL7R INHBA IRF4 JAK1 JAK2 JAK3 KAT6A KDM5C KDM6A KDR KEAP1 KHDC4 KIT KLC1 KMT2A KMT2B KMT2C KRAS LETM1 LGALS9 LGALS9C LIMD2 LRP1B LTBP4 MAP2K1 MAP2K2 MAP2K4 MAP3K1 MAP3K14 MAP4K2 MCL1 MCM4 MCRIP1 MDM2 MDM4 MEF2B MEN1 MET METTL23 MFSD11 MIEN1 MITF MKRN2 MLH1 MRE11 MRPS18C MSH2 MSH6 MTCL2 MTOR MUTYH MXRA7 MYCL NF1 NF2 NFE2L2 NFKBIA NKX2-2 NOTCH1 NOTCH2 NOTCH3 NPM1 NSD1 NSD2 NTRK1 NTRK2 NTRK3 OSMR P2RX2 PA2G4 PALB2 PARD6A PAX5 PBRM1 PDE9A PDGFRA PDGFRB PDIA2 PHKG2 PIK3CA PIK3R1 PIK3R2 PIM1 PIP4K2B PLCG1 PMS2 POLD1 POLE PPP1R27 PPP2R1A PRAC2 PRDM1 PRDM16 PRKAR1A PRKDC PRSS1 PRSS21 PRUNE1 PTCH1 PTEN PTPN9 PTPRN2 PXMP2 RAC1 RAD21 RAD50 RAD51 RAF1 RASGEF1A RB1 REEP5 REEP6 RET RHEB RHOA RIBC1 RIT1 RNF43 ROS1 RUNX1 SDHB SETBP1 SETD2 SF3B1 SH2D2A SLC13A2 SMAD4 SMARCB1 SMC1A SMC3 SMO SOCS5 SOX8 SOX9 SPATA32 SPIB SPOP SPRTN SRC SRP19 SRSF2 STAG2 STAT3 STAT5A STK11 STRADA STT3A SUFU SUPT4H1 SUZ12 SYN1 TAL1 TAPBP TENT5C TERT TGFBR2 TIMM8A TMEM108 TNFAIP3 TNFRSF14 TP53 TRB TSC1 TSC2 TSGA10 TSHR TSNARE1 TSPAN31 TUBA4B U2AF1 U2AF1L4 U2AF2 UBXN2B VCP VHL XPO1 XRCC3 XRN1 ZBTB22 ZNF217 ZNF276 ZNF496 ZNF598
Column: 41598_2025_96204_MOESM2_ESM.xlsx-MR3-ANN_GENE

Genes (364): ABCC5 ABI3BP ABL1 ABRAXAS1 ACSF2 ACTR1A ACVR1B ADA2 AIMP2 AKT1 AKT2 AKT3 ALK AMER1 APC AR ARAF ARID1A ARID1B ARID2 ASAH1 ASXL1 ATG4B ATM ATP7B ATR ATRX AURKA AURKB AURKC AXIN1 AXIN2 BCL2 BCL6 BCOR BCORL1 BCR BIRC3 BLM BNIPL BORCS8-MEF2B BRAF BRCA1 BRCA2 BRIP1 BRSK2 BTK BYSL C11orf65 C12orf43 C16orf86 C1orf185 CARD11 CBARP CBL CBLB CCND1 CCND3 CCNE1 CD79A CD79B CDC73 CDH1 CDK12 CDK4 CDKN2A CDKN2B CDKN2C CHAD CHEK1 CHEK2 CIC CREBBP CRLF2 CSF1R CSF3R CSTF1 CTCF CTNNA1 CTNNB1 CUX1 CXCR4 CYLD DAXX DDR2 DICER1 DNAH6 DNAJB2 DNAJC6 DNM2 DNMT3A DOT1L DRC12 DTYMK EED EGFR EGLN1 EMC3 ENKD1 EP300 EPAS1 EPHA3 EPHA5 EPN1 ERBB2 ERBB3 ERBB4 ERG ESR1 ETFRF1 ETV6 EVI2A EXO1 EZH2 FAM20A FANCA FANCC FANCD2 FANCD2OS FANCE FANCF FANCG FAS FBXO11 FBXW7 FGF4 FGF6 FGFR1 FGFR2 FGFR3 FGFR4 FH FLCN FLT3 FLT4 FRS2 FUBP1 GALNT12 GATA2 GATA3 GEN1 GNA11 GNAQ GNAS GREM1 GRIN2A H1-5 H2AC4 H2AC7 H3-3A H3-4 H3C11 H3C2 H3C4 H4C13 H4C2 HGF HMGXB3 HNF1A HPDL HRAS HSP90AA1 HSPA4L ID3 IDH1 IDH2 IFI30 IGF1R IGFLR1 IGL IKZF1 IKZF3 IL5 IL7R INHBA IRF4 JAK1 JAK2 JAK3 KAT6A KDM5C KDM6A KDR KEAP1 KHDC4 KIT KMT2A KMT2B KMT2C KMT2D KRAS LGALS9 LIMD2 LRP1B LTBP4 MAP2K1 MAP2K2 MAP3K1 MAP3K14 MAP4K2 MCL1 MCRIP1 MDM2 MDM4 MED12 MEF2B MEN1 MET METTL23 MFSD11 MITF MLH1 MRE11 MRPS15 MRPS18C MSH2 MSH6 MTCL2 MTOR MUTYH MXRA7 MYC MYCL N4BP2L1 NF1 NF2 NFE2L2 NFKBIA NKX2-2 NOTCH1 NOTCH2 NOTCH3 NPM1 NSD1 NSD2 NTHL1 NTRK1 NTRK2 NTRK3 OSMR P2RX2 PA2G4 PAFAH1B3 PALB2 PARD6A PAX5 PBRM1 PDE9A PDGFRA PDGFRB PDIA2 PHKG2 PIK3CA PIK3R1 PIK3R2 PIM1 PKD1 PLCG1 PMS1 PMS2 POLD1 POLE PPP1R27 PPP2R1A PRDM1 PRDM16 PRKAG1 PRKAR1A PRKDC PRSS1 PRSS21 PRUNE1 PTCH1 PTEN PTPN9 PTPRN2 PXMP2 RAC1 RAD21 RAD50 RAD51 RAF1 RASGEF1A RB1 REEP5 REEP6 RET RFC1 RHOA RIBC1 RIT1 RNF43 ROS1 RPL10A RUNX1 SDHB SETBP1 SETD2 SF3B1 SH2B2 SH2D2A SLC13A2 SMAD4 SMARCA4 SMARCB1 SMC1A SMC3 SMO SNAPC5 SOCS1 SOCS5 SOX8 SPATA32 SPIB SPOP SPRTN SRC SRP19 SRSF2 STAG2 STAT3 STK11 STRADA STT3A SUFU SUZ12 SYN1 TAL1 TAPBP TCF3 TERT TET2 TGFBR2 TIMM8A TMED1 TMEM108 TNFAIP3 TNFRSF14 TP53 TRB TSC1 TSC2 TSGA10 TSHR TSNARE1 TSPAN31 TUBA4B U2AF1 U2AF1L4 U2AF2 UBXN2B VCP VHL WT1 XPO1 XRCC3 XRN1 ZBTB22 ZFYVE21 ZNF217 ZNF276 ZNF496 ZNF598 ZRSR2
Column: 41598_2025_96204_MOESM2_ESM.xlsx-MR4-ANN_GENE

Genes (1055): ABCB5 ABCC5 ABHD2 ABI3BP ABL1 ABL2 ABRAXAS1 ACAD9 ACAP2 ACBD4 ACOXL ACSF2 ACTA2 ACTR1A ACVR1B ACVRL1 ADAM8 ADAMTS20 ADAMTS5 ADAMTSL2 ADARB1 ADARB2 ADCY5 ADCYAP1R1 ADGRA3 ADGRD1 AGPAT3 AHCY AHNAK2 AIMP2 AJAP1 AKT1 AKT2 AKT3 ALK AMDHD1 AMDHD2 AMN ANGPTL5 ANK1 ANK2 ANKRD11 ANKRD49 ANO2 ANTXR1 AP3B2 AP3S2 APC AR ARAF ARF5 ARHGAP45 ARHGDIG ARHGEF1 ARHGEF26 ARID1A ARID1B ARID2 ARL8B ARPIN-AP3S2 ARRB1 ARX ASAH1 ASIC2 ASXL1 ATG4B ATM ATP10A ATP2B2 ATP4B ATP6V0C ATP7B ATR ATRX ATXN1L AURKA AURKB AURKC AXIN1 AXIN2 BAIAP2L1 BCAR3 BCL2 BCL6 BCOR BCORL1 BCR BEX2 BFSP1 BFSP2 BIRC3 BIRC6 BLM BMP1 BMP6 BMPER BMS1 BNC2 BORCS8-MEF2B BPIFA1 BRAF BRAT1 BRCA1 BRCA2 BRIP1 BTK BYSL C11orf65 C12orf43 C16orf86 C17orf67 C1orf146 C20orf204 C2CD2 C8orf44-SGK3 CA4 CA5B CACNA1C CACNA2D4 CALR CAMKMT CAMTA1 CAPG CAPN8 CAPZB CARD11 CASK CASR CATSPERT CBL CBLB CBLC CBY1 CC2D1A CCDC146 CCDC60 CCDC63 CCDC88A CCND1 CCND3 CCNE1 CCNY CD209 CD274 CD47 CD79A CD79B CDC34 CDC42BPB CDC42EP4 CDC5L CDC73 CDH1 CDH11 CDH13 CDH22 CDH23 CDH3 CDK12 CDK4 CDK5RAP1 CDK6 CDKN2A CDKN2B CDKN2C CDON CEACAM6 CEBPA CEP126 CEP170B CFAP61 CFAP77 CHAD CHD1L CHD5 CHEK1 CHEK2 CHMP4B CHRNA4 CIC CLCF1 CLCNKB CLPS CLPSL1 CLPTM1 CLSTN2 CLYBL CNOT4 CNTN2 CNTN5 COL13A1 COL4A1 COL5A1 COX4I2 COX6B1 CPNE4 CPNE5 CPQ CRACDL CRAMP1 CREB5 CREBBP CRK CRLF2 CSDE1 CSF1R CSF2RA CSF3R CSPG4 CSTF1 CTCF CTDP1 CTDSP1 CTNNA1 CTNNB1 CTNNBIP1 CTPS1 CTRB1 CTSD CUX1 CXCR4 CYBC1 CYLD CYP27B1 CYP2D7 CYP7B1 D2HGDH DAB2IP DALRD3 DAOA DAXX DCAF15 DCBLD2 DCST2 DDR2 DDX28 DEAF1 DHRSX DHX57 DIAPH1 DICER1 DKK4 DLG1 DLG3 DLGAP2 DLGAP4 DMD DNAAF19 DNAH6 DNAJB2 DNAJC22 DNAJC6 DNM2 DNMT3A DOC2A DOK1 DOK6 DOT1L DPCD DPP6 DRC12 DTD1 DTL DTNB DTYMK DUS2 DUSP28 DYNLT1 DYSF ECD ECPAS EDEM1 EED EEF1D EFTUD2 EGFR EGLN1 EIF4G1 ELF1 ELK3 EMC3 EMC8 ENDOV ENKD1 ENO4 ENPP6 ENTPD6 EP300 EPAS1 EPHA3 EPHA5 EPN1 ERBB2 ERBB3 ERBB4 ERG ESR1 ESYT3 ETFRF1 ETV2 ETV6 EXD3 EXO1 EXOC6 EYA2 EZH2 FAM107A FAM110D FAM149B1 FAM186A FAM20A FAM227A FAM241B FAM3D FANCA FANCC FANCD2 FANCD2OS FANCE FANCF FANCG FAS FBF1 FBXO11 FBXW4 FBXW7 FCAR FGD1 FGF4 FGF6 FGFR1 FGFR2 FGFR3 FGFR4 FH FIGNL2 FLCN FLT3 FLT4 FNDC3A FOSL2 FOXA1 FRG1 FRMD4B FRS2 FSCN3 FUBP1 FXYD4 FZR1 GABBR1 GABBR2 GALNT12 GALNT17 GATA1 GATA2 GATA3 GATD1 GATD3 GCAT GEN1 GFER GJC3 GLB1 GLDC GLG1 GLIS2 GLP1R GNA11 GNA12 GNA15 GNAQ GNAS GNG7 GNS GOLGA3 GOSR1 GPALPP1 GPC1 GPC6 GPIHBP1 GPX1 GRIK4 GRIN2A GRTP1 GSTP1 GTF2H1 H1-0 H1-5 H1-7 H2AC4 H2AC7 H2BC12L H3-3A H3-4 H3C11 H3C2 H3C4 H3C6 H4C13 H4C2 HDAC4 HEATR3 HECW2 HELLS HELT HELZ2 HEXD HEXIM1 HGF HMGXB3 HNF1A HNF1B HPDL HPSE2 HRAS HRH3 HS3ST4 HSD17B1 HSF2BP HSP90AA1 HSP90AB1 HSP90B1 HSPA12A HSPA4L ID3 IDH1 IDH2 IFI30 IGF1R IGFLR1 IGL IKZF1 IKZF3 IL1RAPL1 IL36R IL5 IL7R IMPDH2 ING5 INHBA INO80E INPP4B INSIG2 IQCE IQGAP3 IQSEC1 IRAK1 IRF4 IRX2 IRX4 ITGA7 ITGAD ITGB4 ITPKB JAGN1 JAK1 JAK2 JAK3 JUP KAT6A KATNB1 KAZN KCNAB2 KCNC4 KCNJ4 KCNK15 KCNQ1 KCNQ2 KCNQ4 KCNT2 KCNV2 KDM1B KDM5C KDM6A KDR KEAP1 KHDC4 KIF1A KIF26B KIF6 KIFC3 KIT KLC1 KLLN KMT2A KMT2B KMT2C KMT2D KPNA6 KRAS KRT13 LARGE1 LARS2 LASP1 LASP1NB LATS2 LCN10 LCN6 LDLRAD3 LETM1 LGALS9 LIMA1 LIMD2 LIMK1 LMO2 LMTK1 LOC100507221 LOC101059915 LOXL3 LRFN2 LRP1B LRRC37A LRRC46 LRRC4C LRRC52 LRRC56 LRRFIP2 LTA4H LTBP4 LTN1 LYRM4 LYST MAD1L1 MAP1LC3B MAP2K1 MAP2K2 MAP2K3 MAP2K4 MAP3K1 MAP3K11 MAP3K14 MAP3K9 MAP4K2 MAP7 MAPK1 MARF1 MARVELD2 MB MCF2L MCL1 MCM3AP MCM4 MCRIP1 MDH2 MDM2 MDM4 MED12 MED13L MEDAG MEF2B MEF2D MEN1 MET METTL1 METTL23 MFSD11 MFSD12 MGAT5 MIEN1 MIMS2 MITF MKRN2 MLH1 MLLT6 MMP11 MMP25 MOB2 MORF4L1 MORN4 MPL MRC2 MRE11 MROH8 MRPL38 MRPS15 MRPS18C MSH2 MSH6 MT-ATP6 MT-ATP8 MT-CO1 MT-CO2 MT-CO3 MT-CYB MT-ND1 MT-ND2 MT-ND3 MT-ND4 MT-ND4L MT-ND5 MT-ND6 MTHFSD MTOR MTUS2 MUC3A MUC5B MUTYH MXRA7 MYCL MYO15A MYO15B MYO1H MYO5B MYO7A MYO7B MYO9A MYRF MYT1 MYT1L MZT2B N4BP2L1 NADSYN1 NAGLU NAPA NBPF1 NBPF12 NCALD NDRG2 NDUFAF2 NDUFAF3 NEB NECAB2 NEK3 NEK6 NELL1 NEXN NF1 NF2 NFATC1 NFE2L2 NFKBIA NFKBIE NINJ2 NKX2-2 NKX2-5 NLGN3 NOL4 NOTCH1 NOTCH2 NOTCH3 NPIPB5 NPM1 NR4A2 NRAS NRG1 NSD1 NSD2 NT5C1A NTF3 NTHL1 NTM NTRK1 NTRK2 NTRK3 NUDCD3 NUP205 OBSCN OPCML OR51E2 OR5AU1 OR8H1 ORMDL3 OSBPL8 OSMR OTOF P2RX2 PA2G4 PAFAH1B3 PAK3 PALB2 PANK2 PARD3 PARD6A PAX5 PBRM1 PCNT PCNX2 PCNX3 PDE11A PDE1A PDE4DIP PDE9A PDGFRA PDGFRB PDIA2 PDIA5 PDK3 PDX1 PDZD2 PEPD PEX14 PFKP PHACTR3 PHF12 PHF21B PHF6 PHLDB1 PIGP PIGU PIK3C2G PIK3CA PIK3R1 PIK3R2 PIM1 PITPNM2 PKD1 PKNOX2 PKP1 PLBD2 PLCD1 PLCG1 PLEKHA6 PLEKHG3 PLXNA4 PMS1 PMS2 PNPLA3 PNPLA5 PNPT1 PODNL1 POLD1 POLE POLR2E POLR3F POP4 POU6F1 PPM1D PPME1 PPP1R27 PPP2R1A PPP2R2C PPP2R5A PPP6R2 PRDM1 PRDM15 PRDM16 PREX1 PRKAG1 PRKAR1A PRKAR1B PRKDC PRPF6 PRPSAP1 PRSS1 PRX PSME4 PTAFR PTCH1 PTEN PTPN11 PTPN3 PTPN9 PTPRE PTPRJ PTPRK PTPRN2 PTPRT PVALEF PVR PWP1 PWP2 PXDC1 PXMP2 QRICH1 QRICH2 RAB40B RABEPK RABGAP1L RAC1 RAD17 RAD21 RAD50 RAD51 RAD52 RAF1 RALGPS1 RALY RASA3 RASGEF1A RB1 RBBP9 RBFOX3 RBM20 RBM38 RCC2 REEP5 RERE RET RFC1 RFLNA RFTN2 RFX1 RHEB RHOA RHOBTB3 RIBC1 RIBC2 RIMS4 RIN2 RIT1 RNF150 RNF43 RNPEPL1 ROBO2 ROS1 RPF2 RPS6KA2 RPTOR RRBP1 RRP12 RUNX1 RUVBL1 SART3 SATB2 SBNO2 SCAMP4 SCAP SCN8A SCRN2 SDHB SDK1 SDK2 SDS SEC22A SELENOI SELENOM SETBP1 SETD2 SF3B1 SGCZ SGK3 SGSM1 SH2B2 SH2D2A SH3BP4 SHROOM2 SIAH3 SIGLEC6 SIX1 SKI SLC10A3 SLC11A1 SLC16A7 SLC22A23 SLC24A3 SLC25A21 SLC25A24 SLC25A26 SLC2A14 SLC35B2 SLC35D3 SLC35E4 SLC35F1 SLC35F5 SLC39A11 SLC45A1 SLC45A4 SLC4A8 SLC66A2 SLC7A14 SLC9A1 SLC9C2 SLFN5 SMAD2 SMAD4 SMARCA2 SMARCA4 SMARCB1 SMC1A SMC1B SMC3 SMO SMTN SNAPC5 SNCA SND1 SNTB2 SNX11 SOCS1 SOCS5 SOX1 SOX10 SOX2 SOX5 SOX8 SOX9 SP6 SPATA32 SPNS1 SPON1 SPOP SPRTN SPTLC1 SRC SRP19 SRSF2 ST3GAL2 ST8SIA1 STAG2 STAT3 STIMATE STIMATE-MUSTN1 STK11 STK24 STPG2 STRADA STT3A STX18 STXBP5L SUFU SUPT4H1 SUZ12 SYAP1 SYN1 SYNDIG1 SYNGR3 SYT12 TAL1 TALDO1 TAPBP TBC1D22A TBC1D8 TDRD3 TEKTIP1 TENT5C TERT TES TESK2 TET2 TFCP2L1 TGFBI TGFBR2 THADA TIGD5 TIMM8A TLE4 TMCO4 TMEM132C TMEM132E TMEM163 TMEM181 TMEM201 TMEM43 TMEM63B TMEM80 TMPPE TMPRSS4 TMTC4 TNFAIP3 TNFRSF13C TOE1 TP53 TPCN2 TPK1 TRAF3 TRAM2 TRAPPC10 TRAPPC9 TRB TRERF1 TRIM4 TRIOBP TRNP1 TRPC6 TRPV4 TRRAP TSC1 TSC2 TSGA10 TSHR TSPAN31 TSPAN4 TTC28 TTC3 TTC6 TTC7B TTLL1 TTLL10 TUBA3E TUBA4B TUBGCP2 U2AF1 U2AF1L4 U2AF2 UBE2D4 UBL4A UBR2 UBXN2B UGGT1 UGT1A10 UGT1A3 UGT1A4 UGT1A5 UGT1A6 UGT1A7 UGT1A8 UGT1A9 ULK1 UMODL1 UNC5A UNC93A UPK3B UPP2 UQCC4 USP7 UXS1 VAPB VCAN VCP VHL VPS50 VSIG8 VWDE WASF2 WDR4 WDR6 WHRN WNK2 WRNIP1 WSCD1 XPO1 XPO5 XPO6 XRCC2 XRCC3 XRN1 YPEL2 ZAR1L ZBTB22 ZBTB32 ZBTB7B ZBTB7C ZCCHC2 ZDHHC15 ZEB1 ZFHX4 ZFYVE21 ZNF217 ZNF276 ZNF460 ZNF470 ZNF480 ZNF496 ZNF598 ZNF646 ZNF682 ZNF705A ZNF772 ZNF775 ZNF808 ZNF821 ZNF875 ZNHIT6 ZRSR2 ZSWIM4
Column: 41598_2025_96204_MOESM2_ESM.xlsx-MR5-ANN_GENE

Paper: PMC11978853 (part 7 of 10)
